Gene lists read by software from the paper's tables and supplementary files (Rummagene). Names were converted to human gene symbols, whatever the organism studied; row order is not kept.

Genes (5): METTL14, METTL3, NSUN2, NSUN3, TUT7
Column: SCI2021-8874360.nxml--RNA_methylation
Caption: regulation of m6A modification is essential for the pluripotency, self-renewal, and differentiation of ESCs (**Table 1**)  RNA methylation regulators and their functions in different types of stem cellsYTHDF3YTHDC1YTHDF1/2/3DIS3L2YTHDF2YTHDF2YTHDF3YTHDF1IGF2BP2IGF2BP1

Genes (7): DIS3L2, IGF2BP1, IGF2BP2, YTHDC1, YTHDF1, YTHDF2, YTHDF3
Column: SCI2021-8874360.nxml--Eraser

Paper: PMC8568546
